Source: Rummagene, which extracts columns of genes from supplementary tables. Genes are given as human symbols even where the study used another organism, and not in the table's order.

Genes (12): TOLLIP MT-CO3 DNM1L OPA1 PRKN CS SNX9 RAB9A STX17 SDHB GAPDH VPS35
Column: ADVS-12-2407574-s001.docx-2-Gene

Paper: PMC11904950
